Paper: PMC6235015 (part 2 of 4)
Source: Rummagene, which extracts columns of genes from supplementary tables. Genes are given as human symbols even where the study used another organism, and not in the table's order.

Column: oncotarget-09-35676-s002.xlsx-GMM_class_membership-Unnamed_4
Caption: In particular, TXNIP was the top outlier in our ovarian cancer cell line (HEYA8, **Supplementary Table 1**)
Genes (1883): AAAS, AAGAB, AAMP, AARS2, AARSD1, ABCB6, ABCC5, ABCE1, ABCF1, ABCF2, ABCF3, ABHD12, ABHD14A, ABHD15, ABHD2, ABHD3, ABT1, ACAD9, ACADM, ACD, ACO2, ACOT11, ACOX2, ACOX3, ACP1, ACSF3, ACTB, ACTR10, ACY1, ACYP2, ADAM17, ADAM23, ADAR, ADAT1, ADCK1, ADCY7, ADCY9, ADD1, ADGRL2, ADH5, ADNP2, ADPGK, ADRM1, ADSL, AEN, AFG3L2, AFMID, AFP, AGMAT, AGPAT4, AGTRAP, AHCTF1, AHSA1, AIF1L, AIFM1, AIMP2, AJAP1, AK1, AKR1B1, ALDH2, ALG13, ALG14, ALG3, ALG5, ALKBH2, ALKBH3, ALKBH8, ALS2, AMD1, AMDHD2, AMMECR1, AMOT, ANAPC5, ANAPC7, ANGEL2, ANKLE2, ANKRD10, ANKRD11, ANKRD13A, ANKRD33, ANKRD39, ANKRD50, ANKRD52, ANXA7, AP1G1, AP1S2, AP2S1, AP3M2, AP4B1, AP4E1, AP5M1, APEX1, APEX2, APOO, APTX, AQR, ARB2A, ARHGAP10, ARHGAP32, ARIH2, ARL2BP, ARL4A, ARMC6, ARMCX6, ARPC1A, ARPC2, ARPC5L, ARPP19, ARRB1, ASB13, ASB9, ASCC1, ASCC2, ASF1A, ASH2L, ASPH, ASTE1, ATAD3B, ATF6, ATG3, ATIC, ATP1B3, ATP2A2, ATP5F1A, ATP5F1B, ATP5MC3, ATP5MF, ATP5PB, ATP5PD, ATP5PF, ATP6V0D1, ATP6V0E1, ATP6V1C1, ATP6V1D, ATP6V1E1, ATP6V1F, ATPAF1, ATPSCKMT, ATXN3, AUP1, AURKAIP1, AUTS2, AVEN, B3GALNT1, B3GALT6, B3GLCT, B3GNT3, B3GNT6, B4GALNT1, B4GALT5, B9D1, BAG2, BANF1, BANP, BAP1, BATF3, BAZ1A, BAZ1B, BCAR1, BCCIP, BCDIN3D, BCS1L, BEND6, BEX2, BICD2, BID, BIRC2, BLTP2, BMAL1, BMI1, BMP15, BMS1, BNC1, BNIP2, BOLA2, BOLA3, BOP1, BPHL, BPNT2, BRCA1, BRCC3, BRD3OS, BRD7, BRIX1, BSCL2, BTBD1, BTBD6, BTBD7, BUD13, C1QBP, C4A, CA12, CABLES1, CABLES2, CACYBP, CALM1, CALM2, CALR, CAND1, CANT1, CANX, CAPN2, CARMIL1, CARS2, CASC3, CASK, CASP2, CBL, CBR1, CBR3, CBX3, CBX6, CBX8, CC2D2A, CCDC124, CCDC138, CCDC18, CCDC28B, CCDC47, CCDC6, CCDC66, CCDC80, CCDC86, CCDC88A, CCDC93, CCDC97, CCND1, CCT2, CCT3, CCT4, CCT7, CD109, CD320, CD63, CD82, CD83, CDC123, CDC16, CDC37, CDC42EP4, CDC6, CDK12, CDK2AP1, CDK5RAP1, CDK5RAP2, CDK6, CDK9, CELF1, CENPB, CENPH, CENPO, CENPT, CEP162, CEP41, CEP43, CEP72, CEP85, CERK, CETN2, CFAP45, CGB1, CGB5, CGNL1, CHAC2, CHCHD1, CHCHD2, CHCHD3, CHCHD6, CHD1L, CHD7, CHD8, CHMP4B, CHMP6, CHORDC1, CHST10, CHST12, CHST14, CHUK, CIAO1, CIAO2A, CIAPIN1, CIPC, CISD2, CLASP2, CLCC1, CLCN3, CLEC16A, CLIC1, CLN6, CLPTM1, CLPTM1L, CLPX, CLSPN, CLTB, CMTM6, CNGA1, CNNM3, CNOT10, CNOT6, CNRIP1, COA4, COL18A1, COL5A1, COL6A2, COL6A3, COMMD1, COMMD2, COMMD3, COMMD4, COMMD5, COMMD7, COMMD9, COPS3, COPS4, COPS5, COPS7A, COPS7B, COPZ1, COQ6, COQ9, CORO1C, COTL1, COX10, COX20, COX5A, COX6B1, COXFA4, CPOX, CPSF1, CPSF4, CRABP2, CRAMP1, CREB3, CREB3L4, CREBZF, CREG1, CRELD2, CRK, CRLF3, CRNKL1, CRTAP, CRTC3, CSF1R, CSPP1, CSRP1, CSRP2, CSTF2, CSTF2T, CTBP1, CTCF, CTDSPL2, CTNNBL1, CTPS1, CTSA, CTSC, CUL2, CUL4A, CUTC, CUX1, CWC15, CWC25, CWF19L1, CXXC1, CYB561, CYB561A3, CYB561D1, CYB561D2, CYB5A, CYB5D2, CYB5R1, CYC1, CYCS, CYP20A1, CYP2J2, CYP4F11, CYTH1, DAGLA, DAZAP1, DBNL, DBR1, DCAF10, DCAF13, DCAF16, DCAF4, DCLRE1A, DCTN5, DCUN1D4, DCXR, DDR2, DDRGK1, DDX1, DDX18, DDX21, DDX23, DDX28, DDX3X, DDX49, DDX5, DDX54, DDX55, DDX56, DENR, DERL1, DESI2, DFFA, DGCR6, DGCR6L, DGCR8, DGKQ, DHFR2, DHRS11, DHRS4, DHRS4L2, DHRS7B, DHX15, DHX16, DHX29, DHX33, DHX35, DHX37, DHX9, DIABLO, DIMT1, DISP1, DISP2, DKC1, DLAT, DLX1, DNA2, DNAAF11, DNAAF5, DNAJA1, DNAJA3, DNAJC11, DNAJC19, DNAJC25, DNAJC5, DNAJC7, DNAJC8, DNLZ, DOCK8, DOLK, DPCD, DPH3, DPM2, DPP3, DPP7, DRG1, DROSHA, DUS3L, DUSP11, DUSP12, DUSP3, DYNC1H1, DYNLL1, DZIP1, E2F3, E2F4, E2F8, EAF2, EARS2, EBNA1BP2, ECD, ECHS1, EDDM3A, EDF1, EDNRA, EED, EEF1AKMT1, EEF1AKMT3, EEF2KMT, EEIG2, EFCAB7, EFR3A, EFTUD2, EHBP1, EHD1, EID2, EIF2AK1, EIF2AK2, EIF2B1, EIF2B3, EIF2B4, EIF3D, EIF3I, EIF4A1, EIF4ENIF1, EIF4G1, EIF5A, EIF6, ELAC2, ELAPOR1, ELF1, ELMOD1, ELOB, ELOC, ELOVL2, ELP3, ELP4, EMC1, EMC2, EMC3, EMC6, EMC8, EMD, EME1, EMP1, ENC1, ENTR1, ENY2, EPHA4, EPHB2, EPM2AIP1, EPS15L1, ERCC3, ERH, ERI2, ERI3, ERICH1, ERLIN1, ESCO2, ESRRA, ESYT1, ETF1, ETFB, ETFDH, ETV3, EVA1A, EXO5, EXOC7, EXOSC3, EXOSC6, EXOSC7, EXT2, EXTL2, EYA4, EZH2, F12, FABP5, FADD, FAF2, FAH, FAHD1, FAHD2B, FAM110B, FAM111B, FAM120AOS, FAM13B, FAM168B, FAM174B, FAM50A, FAN1, FANCB, FANCD2, FAR1, FARSA, FASTKD1, FASTKD2, FASTKD3, FASTKD4, FBXL18, FBXL6, FBXO11, FBXO22, FBXO43, FBXO8, FCRLB, FDX2, FERMT1, FEZ1, FGF2, FHOD1, FHOD3, FIBP, FICD, FIGNL1, FKBP11, FLAD1, FLOT1, FNTB, FOXD1, FOXD2, FOXRED2, FRAT2, FRMD3, FSD1L, FTL, FTO, FUBP1, FUBP3, FUCA2, FUS, FZD8, G3BP1, G6PC3, G6PD, GABPA, GABPB1, GABPB2, GALNT14, GAMT, GAPDH, GAR1, GART, GBA1, GBF1, GCNT1, GEMIN4, GEMIN5, GET3, GFM1, GFUS, GGA3, GGACT, GGCT, GGCX, GHITM, GHR, GIGYF2, GINS4, GIPC1, GK, GLA, GLCE, GLDC, GLE1, GLG1, GLIPR1, GLMN, GLO1, GLOD4, GLRB, GLRX2, GLRX3, GLRX5, GMFB, GMPPA, GNA15, GNE, GNL1, GNL3, GNL3L, GNPDA1, GNPDA2, GNRH1, GOLGA7, GPAA1, GPAM, GPATCH4, GPC1, GPD2, GPHN, GPHRB, GPN1, GPN3, GPR108, GPR137C, GPR19, GPRASP2, GPS1, GPS2, GRHPR, GRXCR1, GSPT1, GSR, GTF2A2, GTF2F2, GTF2H3, GTF3C2, GTF3C5, GTF3C6, GTPBP4, GUF1, GXYLT1, H2AZ1, H2AZ2, H3C8, HACD1, HACD2, HAGHL, HARS1, HAUS5, HDAC3, HDDC2, HDHD5, HEATR3, HECTD1, HECTD3, HERC1, HERC2, HIBCH, HNRNPA0, HNRNPAB, HNRNPH1, HNRNPK, HNRNPM, HOMER2, HOXA2, HOXA5, HOXD11, HOXD13, HOXD4, HP1BP3, HPS5, HRAS, HS6ST2, HSBP1, HSD17B10, HSP90AA1, HSP90B1, HSPA14, HSPA4, HSPA4L, HSPA5, HSPA9, HSPBP1, HSPD1, HSPE1, HSPH1, HTT, HYOU1, ICMT, IDE, IDH3A, IER3IP1, IFI35, IFNAR1, IFRD2, IFT27, IFT38, IFT56, IFT88, IGF2R, IGFBP3, IGFLR1, IGFN1, IGSF3, IK, IKBKG, IL17D, IL27RA, ILF2, IMMP1L, IMMP2L, IMMT, IMP3, IMP4, INO80, INO80E, INTS12, INTS8, INTS9, IP6K1, IPO4, IPO5, IQCC, IRAK1BP1, ISG15, ISG20L2, ISL1, ISOC1, ISOC2, ISY1, ITGB1BP1, ITGBL1, ITPA, ITPKA, IWS1, JMJD8, JOSD1, JPH1, KARS1, KAT2A, KATNB1, KBTBD6, KDM3B, KEL, KHSRP, KIF13A, KIF21A, KIF24, KIF3B, KLHL23, KLHL29, KLHL3, KLHL42, KLHL8, KMT5A, KNL1, KPNA1, KPNA3, KPNB1, KRAS, KRI1, KRR1, KRT75, L2HGDH, L3MBTL2, LAGE3, LAMP1, LAP3, LAPTM4B, LARP1, LARS2, LCMT2, LDHB, LEF1, LETM1, LHX1, LIN52, LIN54, LLPH, LMAN2L, LMF2, LMNA, LNPK, LNX2, LPAR3, LPCAT3, LRCH3, LRFN3, LRP3, LRP4, LRPAP1, LRR1, LRRC14, LRRC45, LRRC58, LRTOMT, LSM1, LSM10, LSM7, LTO1, LTV1, LY6K, LYAR, LYN, LYRM4, LZIC, M6PR, MACROH2A2, MAD2L2, MAEA, MAGOH, MAGOHB, MAK16, MALT1, MAN2B2, MANBAL, MANEA, MAP1B, MAP2K1, MAP4K5, MAP6D1, MAPK1, MAPK9, MAPKAPK3, MAPRE1, MAST2, MATN3, MBD3, MCFD2, MCRIP2, MCRS1, MDFIC, MDN1, MEA1, MED17, MED20, MED22, MED23, MED27, MED28, MED4, MED6, MED7, MED8, MEGF6, MEMO1, METTL1, METTL13, METTL14, METTL16, METTL17, METTL21A, METTL4, MFAP1, MFF, MFN2, MGRN1, MGST3, MICAL2, MIEF1, MIS12, MITD1, MKKS, MLEC, MLLT11, MMAA, MOB1A, MORN2, MPC1, MPDU1, MPHOSPH10, MPHOSPH8, MPP1, MPZL1, MRE11, MRI1, MRM3, MRPL1, MRPL12, MRPL13, MRPL14, MRPL15, MRPL17, MRPL18, MRPL20, MRPL21, MRPL22, MRPL23, MRPL24, MRPL3, MRPL34, MRPL35, MRPL36, MRPL39, MRPL40, MRPL43, MRPL46, MRPL47, MRPL48, MRPL50, MRPL51, MRPL55, MRPL57, MRPS10, MRPS11, MRPS14, MRPS16, MRPS17, MRPS18C, MRPS22, MRPS23, MRPS26, MRPS27, MRPS33, MRPS7, MRPS9, MRS2, MRTO4, MSH2, MSI2, MSL3, MSRB1, MSTO1, MTCH2, MTDH, MTERF3, MTFP1, MTFR1, MTHFS, MTIF2, MTMR12, MTOR, MTPAP, MTX1, MYB, MYC, MYCBP, MYCBP2, MYL6, MYO19, MYO9B, NAA10, NAA30, NAB1, NABP1, NAGK, NAGPA, NAPB, NAPG, NAPRT, NAT10, NAXD, NAXE, NCAPH, NCAPH2, NCBP1, NCBP2, NCK2, NCLN, NCOA4, NCOA5, NCS1, NDFIP1, NDN, NDUFA11, NDUFA12, NDUFA13, NDUFA6, NDUFA8, NDUFA9, NDUFAB1, NDUFAF2, NDUFB1, NDUFB2, NDUFB3, NDUFB6, NDUFB8, NDUFB9, NDUFS1, NDUFS3, NDUFS5, NDUFS8, NDUFV2, NDUFV3, NEK1, NEK11, NEK7, NELFCD, NELFE, NEMF, NEMP1, NEMP2, NEXN, NFIA, NFKBIB, NFX1, NGRN, NHP2, NICN1, NINJ2, NIP7, NIPA2, NIPAL3, NIT2, NME1, NOL11, NOL12, NOL6, NOL8, NOLC1, NONO, NOP10, NOP16, NOP53, NOP56, NPAT, NPHP4, NPM3, NPRL2, NPTN, NQO2, NR2C1, NR2C2AP, NRAS, NRGN, NSD1, NSF, NSFL1C, NSMAF, NSUN2, NT5C3A, NT5DC1, NT5DC3, NTRK1, NUBP1, NUCLEOLIN, NUDC, NUDT15, NUDT16L1, NUDT18, NUDT6, NUDT9, NUFIP1, NUMB, NUP153, NUP188, NUP214, NUP42, NUP54, NUP62, NUP62CL, NUTF2, NVL, NXPE3, NXT1, OBI1, ODC1, ODF2, OGFOD1, OGG1, OMA1, OPN3, OR4N4, ORC1, OSBPL1A, OSGEP, OTUD6B, OTULIN, OTULINL, OXSM, P3H4, P4HA2, PA2G4, PABPN1, PACSIN2, PAFAH1B3, PAK1IP1, PAK2, PAK4, PAN3, PANX2, PAPOLA, PARK7, PASK, PATE3, PAXIP1, PBRM1, PBXIP1, PCBD1, PCBP1, PCGF6, PCNA, PCNX3, PCSK7, PCYOX1, PDCD2, PDCD2L, PDCD5, PDCD6, PDCL, PDCL3, PDE12, PDE4A, PDLIM4, PDPR, PDSS1, PDSS2, PDXK, PDXP, PELI1, PEPD, PES1, PFDN1, PGAM5, PGD, PGM3, PGP, PHB1, PHF13, PHPT1, PHTF1, PI3, PI4KB, PIAS1, PIGF, PIGN, PIGQ, PIGS, PIGW, PIGY, PIK3R4, PIN1, PIN4, PISD, PITPNB, PITRM1, PITX1, PKD2, PKMYT1, PLAGL2, PLAUR, PLEKHA6, PLEKHB2, PLEKHG4, PLS1, PMEPA1, PMS1, PMVK, PNMA1, PNPO, PNRC2, POFUT1, POGK, POGLUT2, POLD2, POLD3, POLE3, POLR1A, POLR1C, POLR1E, POLR2D, POLR2F, POLR2I, POLR2J, POLR2J3, POLR2L, POLR3A, POLR3B, POLR3E, POLR3F, POMP, PON2, POP5, POP7, POPDC3, PPA1, PPARGC1B, PPCS, PPHLN1, PPIL1, PPM1F, PPOX, PPP1CA, PPP1CC, PPP1R10, PPP1R12C, PPP1R16A, PPP2R1A, PPP2R1B, PPP2R5E, PPP4R1, PPP4R3A, PPP6R1, PPRC1, PPT1, PPTC7, PRDX1, PRDX4, PRDX6, PRELID3B, PRICKLE4, PRIM2, PRIMPOL, PRKAG2, PRKAR1B, PRKAR2A, PRKD1, PRMT5, PRMT6, PRMT7, PROCR, PRPF19, PRPF3, PRPF31, PRPF38A, PRPF38B, PRPF4, PRPSAP2, PRR13, PRR7, PRRC2C, PRSS3, PSAP, PSD4, PSMA1, PSMA2, PSMA4, PSMA6, PSMB1, PSMB2, PSMB3, PSMB5, PSMB6, PSMB7, PSMC1, PSMC2, PSMC4, PSMC5, PSMD1, PSMD13, PSMD14, PSMD3, PSMD4, PSMD6, PSMD7, PSMD8, PSME3, PSMF1, PSPH, PTBP1, PTDSS1, PTDSS2, PTGES2, PTGR1, PTPMT1, PTPN11, PTPN4, PTRH1, PTRH2, PTS, PUDP, PUF60, PUM3, PURA, PUS1, PUS7, PUS7L, PUSL1, PWP1, PWWP2A, PXMP2, PYCR2, QSOX2, QTRT1, QTRT2, R3HCC1, R3HDM1, RAB10, RAB11FIP2, RAB15, RAB21, RAB22A, RAB23, RAB29, RAB31, RAB38, RAB3IL1, RAB40B, RAB8A, RABEPK, RAD50, RALB, RANBP6, RAP2C, RARS1, RAVER2, RBBP9, RBL1, RBM15, RBM23, RBM25, RBM28, RBM45, RBMS1, RCC1, RDH13, RECK, RECQL4, REEP4, RELCH, REP15, RER1, REV1, REXO2, REXO4, RFC2, RFESD, RHOBTB2, RIDA, RIF1, RIOK1, RIOK2, RIPK1, RMDN3, RNASEH1, RNASET2, RNF121, RNF130, RNF138, RNF14, RNF167, RNF20, RNF216, RNF25, RNF31, RNF38, RNF4, ROBO3, ROCK1, RPAP2, RPL22, RPL29, RPL36A, RPN1, RPN2, RPP21, RPP40, RPS23, RPS26, RPS4X, RPS6KA4, RPS6KB1, RPS7, RRAGA, RRP1, RRP15, RRP1B, RRS1, RSBN1L, RTL6, RUSC1, RXYLT1, RYK, S1PR3, SAC3D1, SAFB, SAMM50, SAP30BP, SASS6, SATB2, SBNO1, SBSN, SCAMP3, SCAP, SCCPDH, SCGB3A2, SCLY, SCO1, SDAD1, SDC1, SDCCAG8, SDF2L1, SDHAF2, SDSL, SEC11C, SEC22A, SEC22B, SEC23B, SEC23IP, SEC61A1, SEC61B, SECISBP2, SEH1L, SEL1L3, SELENOI, SEPHS2, SERBP1, SERP1, SET, SETD3, SETMAR, SF3B2, SF3B4, SFT2D2, SFXN1, SFXN4, SGK3, SGSH, SH2D4A, SH3BGRL2, SHISA3, SIAH1, SIK3, SKIC8, SKP1, SLC11A2, SLC12A2, SLC12A9, SLC16A10, SLC16A2, SLC16A9, SLC19A1, SLC1A3, SLC20A2, SLC25A11, SLC25A13, SLC25A15, SLC25A17, SLC25A19, SLC25A20, SLC25A22, SLC25A39, SLC25A42, SLC25A5, SLC26A2, SLC2A6, SLC30A5, SLC30A7, SLC31A1, SLC33A2, SLC35A4, SLC35B4, SLC35E3, SLC35F2, SLC35G1, SLC38A6, SLC38A9, SLC39A11, SLC39A14, SLC39A6, SLC39A8, SLC43A3, SLC45A3, SLC48A1, SLC49A4, SLC5A6, SLC66A2, SLC6A6, SLC71A2, SLC7A6, SLIT2, SLTM, SMAD7, SMAP2, SMARCA2, SMARCAD1, SMARCAL1, SMARCC1, SMARCD1, SMARCD2, SMC6, SMCHD1, SMG5, SMG7, SMPD4, SNAI2, SNAP29, SNAPC5, SNRNP25, SNRNP35, SNRNP40, SNRPB, SNRPC, SNRPD1, SNRPD3, SNRPF, SNTB2, SNX19, SNX29, SNX7, SOCS6, SOD1, SORCS2, SORD, SPATS2, SPATS2L, SPCS1, SPCS2, SPECC1L, SPIN1, SPNS1, SPOP, SPR, SPRYD3, SPRYD4, SRA1, SRD5A3, SRM, SRP14, SRP19, SRP9, SRRM1, SRRT, SRSF10, SRSF2, SRSF3, SRSF8, SRSF9, SS18, SS18L2, SSB, SSBP2, SSNA1, SSR1, SSR4, SSU72, ST3GAL2, STAC, STARD3NL, STARD7, STEAP1, STIP1, STOML1, STRAP, STRN3, SUB1, SUCLG1, SUMF1, SUMF2, SURF2, SURF6, SUZ12, SVIL, TACC1, TACO1, TAF12, TAF15, TAF1C, TAF2, TAF4, TAF5, TAF9, TAGLN2, TALDO1, TAP2, TARS2, TASP1, TATDN2, TBCE, TBX3, TCEA3, TCERG1, TCF19, TCFL5, TCHP, TCP1, TCTA, TEX10, TEX2, TEX261, TFAM, TFAP4, TFCP2, TFRC, TGFBRAP1, TGIF2, TGS1, THADA, THAP11, THAP12, THOC1, THOC7, THOP1, THRAP3, THUMPD2, THUMPD3, TIGD2, TIGD5, TIMCC, TIMM10, TIMM10B, TIMM23, TIMM23B, TIMM8A, TIMM8B, TIMP1, TIMP4, TINAGL1, TKT, TLCD1, TLCD3A, TM2D2, TM9SF4, TMED1, TMED2, TMEM109, TMEM11, TMEM116, TMEM117, TMEM126A, TMEM126B, TMEM138, TMEM145, TMEM147, TMEM165, TMEM167A, TMEM168, TMEM175, TMEM177, TMEM185B, TMEM203, TMEM208, TMEM209, TMEM33, TMEM38B, TMEM50A, TMEM50B, TMEM51, TMEM63B, TMEM70, TMEM79, TMPO, TMX1, TMX2, TMX3, TMX4, TNS1, TOM1, TOMM22, TOMM40, TOMM40L, TOMM5, TOMM70, TOP3A, TOR3A, TP53BP1, TP53I13, TP53I3, TP53RK, TPCN2, TPI1, TPM1, TPM4, TPMT, TPRA1, TPRG1L, TPRKB, TRA2A, TRA2B, TRAIP, TRAK1, TRAP1, TRAPPC12, TRAPPC2L, TRAPPC4, TRHDE, TRIM11, TRIM26, TRIM33, TRIM6, TRIM68, TRMT1, TRMT13, TRMT61A, TRUB1, TSEN54, TSFM, TSLIG1, TSLIG3A, TSPAN13, TSPAN17, TSPAN3, TSR2, TTC1, TTC14, TTC38, TTC4, TTI1, TTL, TUBGCP4, TUBGCP5, TUFM, TULP4, TXLNA, TXN, TXNDC15, TXNDC17, TXNDC9, TYK2, TYRO3, TYW1, TYW1B, TYW3, U2AF1, U2AF2, U2SURP, UBA5, UBE2D4, UBE2G1, UBE2G2, UBE2K, UBE2M, UBE2N, UBE2V2, UBE3C, UBIAD1, UBQLN4, UBXN2A, UCK2, UCN2, UFL1, UGGT1, UGT8, UHMK1, UNC13B, UNC50, UPF3A, UQCC1, UQCR11, UQCRFS1, UQCRQ, URB2, UROS, USP14, USP37, USP39, USP5, USP9X, UTP14C, UTP15, UTP23, UTP4, UTP6, VBP1, VCL, VCP, VDAC1, VDAC3, VGF, VIM, VPS26A, VPS36, VPS45, VPS4B, VPS72, VPS8, WASF3, WASHC5, WBP11, WBP4, WDHD1, WDR12, WDR43, WDR46, WDR53, WDR6, WDR62, WDR75, WDR77, WDR81, WDR82, WDR90, WRAP53, WRN, WWC3, XPO4, XPO6, XRCC6, XYLB, YARS2, YTHDF1, YTHDF3, YWHAB, YWHAQ, ZBTB14, ZBTB24, ZBTB40, ZBTB9, ZC3HC1, ZCCHC17, ZCCHC8, ZCWPW1, ZDHHC14, ZDHHC16, ZDHHC3, ZDHHC5, ZDHHC6, ZFYVE21, ZIC2, ZKSCAN4, ZMAT2, ZMAT5, ZMPSTE24, ZMYM1, ZMYND19, ZNF112, ZNF202, ZNF207, ZNF212, ZNF232, ZNF234, ZNF239, ZNF248, ZNF250, ZNF256, ZNF280C, ZNF30, ZNF324B, ZNF346, ZNF362, ZNF438, ZNF45, ZNF473, ZNF480, ZNF512B, ZNF548, ZNF562, ZNF573, ZNF583, ZNF586, ZNF598, ZNF606, ZNF629, ZNF672, ZNF680, ZNF689, ZNF696, ZNF770, ZNF783, ZNF789, ZNG1E, ZNHIT1, ZNHIT6, ZNRD2, ZSCAN31, ZSCAN5A, ZSWIM1, ZSWIM4, ZW10, ZZEF1

Column: oncotarget-09-35676-s002.xlsx-GMM_class_membership-Unnamed_5
Caption: In particular, TXNIP was the top outlier in our ovarian cancer cell line (HEYA8, **Supplementary Table 1**)
Genes (1394): A2ML1, ABAT, ABCD1, ABHD4, ACADL, ACP5, ACSBG1, ACTA1, ACTL8, ACTRT1, ACVR2A, ADAMTSL3, ADAP1, ADAT3, ADCY1, ADGRL4, ADPRHL1, ADRB3, AGO3, AHDC1, AIFM2, AJUBA, AKAP5, AKR7L, AKT1S1, ALDH1L2, ALDH3B1, ALG11, ALG2, ALK, ALKBH4, ALS2CL, ALX1, AMACR, AMBRA1, AMER1, AMIGO1, AMY2B, ANGPTL4, ANGPTL5, ANKHD1-EIF4EBP3, ANKRD13C, ANKRD16, ANKRD17, ANKRD42, ANKRD55, ANKS4B, ANKS6, ANXA4, AP3B2, APBA2, APC, APCDD1, APOBEC3A, APOC3, APOL5, AQP10, AQP11, AQP12B, AQP8, ARC, ARFRP1, ARHGAP17, ARHGAP4, ARL9, ARMC8, ARMCX4, ARR3, ARSA, ARSJ, ARSK, ASAH1, ASB7, ASB8, ASCC3, ASL, ASPG, ASPRV1, ATAD2B, ATAD5, ATL1, ATN1, ATP13A5, ATP1B2, ATP4A, ATP5F1C, ATP6V1E2, ATXN7L2, AVPR1A, B3GAT3, B4GALT2, BACE1, BAG4, BAG5, BBS7, BCAS1, BCAS4, BCL2L10, BCL6B, BEND3, BEST1, BGLAP, BHLHE23, BICDL1, BLOC1S2, BLTP1, BMP3, BNIP1, BOD1L1, BOK, BPTF, BPY2B, BRD4, BRMS1L, BRWD3, BTBD16, BTBD17, BTC, BTD, BTN2A2, BTN3A1, BTN3A3, C1QA, C1QTNF5, C1QTNF9, C2, C4B, C5, CA13, CA4, CA9, CAB39L, CABYR, CACHD1, CACNA2D1, CADM1, CADM4, CALB2, CALCB, CALML3, CAMK1G, CAMK2G, CAMKK2, CAPN13, CAPN7, CARD18, CARD9, CARF, CASP12, CASP14, CASP7, CASP8AP2, CBLL2, CCAR1, CCAR2, CCDC116, CCDC17, CCDC183, CCDC22, CCDC39, CCDC42, CCDC43, CCDC50, CCDC73, CCIN, CCL17, CCL27, CCNT2, CCT8, CCT8L2, CD160, CD248, CD276, CD28, CD48, CD7, CDC14C, CDH22, CDHR4, CDIPT, CDRT15L2, CEBPA, CECR2, CEP112, CERS3, CFAP184, CFC1B, CFHR2, CFI, CHCHD10, CHID1, CHMP4A, CHRM1, CHRNB4, CHTF8, CIMAP1C, CKMT1A, CLCN2, CLDN17, CLEC4M, CLK4, CLN8, CLPB, CMTM5, CNDP1, CNGA2, CNNM4, CNOT1, CNOT4, CNTF, COG1, COIL, COL12A1, COL3A1, COMP, COPS8, COQ4, CORO6, COX11, COXFA4L2, CPA6, CPLX1, CPLX4, CPNE5, CPNE8, CPO, CPSF6, CRABP1, CRCP, CREG2, CRHR1, CRISPLD2, CRLS1, CRTAM, CRTC1, CRYBG3, CSHL1, CSNK2A1, CSNK2A3, CSPG5, CST5, CSTF1, CSTL1, CT45A6, CTDP1, CTR9, CTU1, CTU2, CTXN3, CUL1, CWC22, CX3CL1, CXCR1, CYP2U1, CYSLTR1, DACT3, DALRD3, DAO, DAOA, DAXX, DCDC1, DCLK3, DDI1, DDX20, DDX41, DEAF1, DEFA6, DEFB124, DEFB125, DENND2C, DEPDC7, DGCR2, DGKE, DGKI, DHDH, DHH, DHODH, DHRS2, DHX8, DLGAP2, DMAP1, DMPK, DMRTC2, DNAAF19, DNAH17, DNAJA2, DNAJB12, DNAJC15, DNAJC16, DNAJC2, DNAJC21, DNAJC22, DNAJC6, DPEP2, DPP8, DQX1, DRC7, DRC8, DSCAML1, DSP, DSPP, DUSP10, DUSP18, DUSP2, DUSP7, DUX4, DYDC2, DYNLT5, E2F1, EBAG9, EBF1, EBF3, EDA2R, EDC3, EFNA4, EFR3B, EGR2, EHF, EIF2S2, EIF3E, EIF3K, EIF5, EIF5A2, ELFN1, ELMOD3, ELP1, ENTHD1, ENTPD3, ENTPD4, ENTREP3, EPB41L3, EPB41L5, EPC1, EPC2, EPHB3, EPX, ERAP1, ERCC6, ERI1, ERN2, ESAM, ESCO1, ESPNL, ESS2, ETHE1, ETV7, EXOC8, FABP7, FAM107A, FAM149A, FAM171B, FAM177B, FAM234B, FAM3D, FAM90A17, FANK1, FAU, FBN3, FBP2, FBXO10, FBXO16, FBXO42, FBXO46, FBXW7, FBXW8, FCGR3B, FCRLA, FETUB, FGD5, FGFBP2, FGFR1, FHDC1, FHIP2A, FIGLA, FIGNL2, FIP1L1, FITM2, FKBP2, FLCN, FMO4, FMOD, FMR1, FNIP2, FOSL2, FOXA1, FOXF1, FOXL2, FOXP3, FOXP4, FPR3, FRK, FRMD7, FRY, FUT4, FZD3, G3BP2, GABRE, GABRP, GAGE12H, GAGE2B, GALNT1, GALNT4, GALR1, GALR2, GAREM1, GAREM2, GATA6, GCAT, GCH1, GCM1, GCNA, GDE1, GDI2, GDPD2, GEMIN8, GIGYF2, GIMAP1, GIMAP4, GINS1, GK2, GKAP1, GLCCI1, GM2A, GMEB1, GNG2, GNPTAB, GOPC, GORASP2, GP6, GPAT4, GPATCH1, GPATCH2, GPC6, GPR107, GPR119, GPR142, GPR161, GPR17, GPR37, GPR88, GPRASP1, GPRASP3, GRAMD2A, GRIK3, GRIN2C, GRK1, GRM8, GSC2, GSTA1, GSTO1, GTF2E2, GTPBP1, GTPBP3, GUCA1C, GUCY1A1, GUCY1B1, GZF1, H2BC14, H2BW1, H3C2, H3C6, H4C11, H4C12, H4C14, H4C2, H4C4, HAND1, HAO1, HAPLN4, HBG2, HCRTR1, HDAC9, HDX, HELQ, HES2, HEXIM1, HIGD1B, HINT2, HINT3, HLA-DRA, HLA-DRB1, HLA-DRB4, HMOX2, HNRNPA1L2, HORMAD2, HOXC9, HRCT1, HS3ST3A1, HS6ST1, HSPB3, HSPB6, HTR1A, HTR2A, HYCC1, HYCC2, IAPP, ICOSLG, IFI30, IFIT5, IFT52, IFT54, IGFL3, IL15, IL17C, IL17RD, IL17REL, IL18R1, IL20RB, IL36A, IL6R, INCA1, INHBC, INHBE, INPP5A, INS, IPCEF1, IQCB1, IQCF3, IQCN, IRAG1, IRAK4, IRGM, IRX1, ISLR2, ITGA4, ITGA7, ITGA8, ITGAM, ITGB6, ITPKC, JAGN1, JSRP1, KANK3, KCMF1, KCND1, KCNJ10, KCNJ3, KCNK17, KCNK18, KCNK6, KCNMA1, KCNN1, KCNV1, KCTD19, KCTD2, KCTD21, KDM6B, KDM7A, KDSR, KIAA0232, KIAA0513, KIF5C, KIF6, KIZ, KLC2, KLF11, KLF7, KLHL11, KLHL15, KLHL20, KLHL26, KLHL31, KLHL6, KMT2A, KMT2E, KPNA6, KRABD5, KRT27, KRT33B, KRT4, KRT74, KRTAP10-5, KRTAP20-2, KRTAP20-3, KRTAP24-1, KRTAP4-12, KRTAP5-6, KRTAP8-1, KRTCAP3, LAMP3, LAT, LCE2B, LCE4A, LCMT1, LCN1, LDAF1, LDHAL6A, LDLRAD2, LDLRAD3, LGALS13, LGALS7, LGALS8, LGSN, LHX8, LIFR, LIG4, LIMS2, LIN37, LIN7C, LINS1, LIPC, LIPE, LIPN, LIPT1, LIX1, LMF1, LMLN, LONP2, LPCAT2, LRATD1, LRFN4, LRG1, LRIG2, LRP12, LRP2, LRP6, LRRC26, LRRC31, LRRC39, LRRC46, LRRC4C, LRRC57, LRRC8E, LTB4R2, LUC7L2, LUM, LY6D, LY6G6F, LYG1, LYPD2, LYPD3, LYPLA2, LYSMD1, LZTS3, MAB21L1, MAGEA6, MAGEA9, MAGEB3, MAGED2, MAGED4, MAGEL2, MAML1, MAP10, MAP2K7, MAP3K13, MAPK15, MAPK1IP1L, MAPK7, MAPRE3, MAT1A, MATK, MATN1, MAU2, MBD1, MBLAC1, MCC, MCOLN3, MCTP1, MDP1, MED12L, MED17, MED21, MED26, MEF2B, MESD, METRN, MEX3A, MEX3D, MICA, MICALL2, MIER3, MKNK1, MLLT3, MLYCD, MMGT1, MMP25, MNDA, MOCS1, MON1A, MON1B, MORC2, MORF4L1, MORN4, MPL, MPP3, MRPL4, MRPL44, MRPS30, MRTFA, MS4A6E, MSGN1, MSL3, MT3, MTERF1, MTNR1A, MTNR1B, MTO1, MTPAP, MUC5AC, MUSK, MYH15, MYH3, MYL10, MYNN, MYO1H, MYOC, MYORG, N4BP1, NACA, NAF1, NALF1, NANOS2, NAT1, NBN, NBPF11, NBPF15, NCOA2, NCR1, NDRG4, NDUFA10, NDUFAF3, NDUFC1, NECAB3, NELL2, NEU2, NEU4, NEUROD4, NID2, NKAIN2, NKAP, NKIRAS2, NLRC5, NLRP4, NOC4L, NOD1, NODAL, NOTCH2, NOX1, NPM1, NPR3, NR1H4, NRROS, NSMCE3, NSUN4, NT5C1A, NT5M, NUBP2, NUDT8, NUPR1, NXF3, ODAD4, OLFM3, OLR1, OPA3, OPN1MW2, OPRD1, OR10G3, OR10H1, OR10Q1, OR10T2, OR1K1, OR1L6, OR1L8, OR2A14, OR2A2, OR2A5, OR2T29, OR2T33, OR3A2, OR4C16, OR4D1, OR4X1, OR51M1, OR52E6, OR52I1, OR52N1, OR5AP2, OR5B21, OR5B3, OR6C2, OR6C65, OR6K3, OR7C1, OR8J3, OR8K3, OR9A2, OR9A4, OSBPL6, OSCP1, OSR1, OSTM1, OTUD3, OTUD7B, OVOL1, P2RY1, PAGE2B, PALB2, PANK1, PAPPA, PARG, PARP10, PARP12, PAX4, PCDH19, PCDHA2, PCDHA4, PCDHA9, PCDHGA10, PCDHGA5, PCDHGC3, PCGF3, PCK2, PDAP1, PDE1B, PDE3A, PDE7B, PDGFA, PDIK1L, PDLIM3, PDZD4, PDZK1IP1, PEX1, PEX11A, PEX11G, PFDN4, PGAM2, PGBD3, PGBD5, PHC1, PHC2, PHF20L1, PIGR, PIGZ, PIH1D2, PIK3C2B, PIK3R3, PIP4K2A, PIP4P2, PKIB, PLA2G2C, PLAC8L1, PLAGL1, PLCB3, PLCH2, PLD4, PLEKHA3, PLEKHA7, PLEKHG1, PLEKHJ1, PLPP5, PLPP7, PLSCR2, PLXNB1, PLXND1, PMFBP1, PNPLA3, PNRC1, POLI, POLL, POLR1B, POLR2E, POLR2G, POLR2H, POTEE, POU4F1, PPAN-P2RY11, PPDPF, PPFIA3, PPID, PPIL6, PPM1A, PPM1K, PPP1R3D, PPP1R3F, PPP2R2D, PPP2R5D, PPP3R2, PPP6C, PRAF2, PRAMEF19, PRAMEF7, PRB4, PRKCQ, PRKG2, PRODH, PRPF40A, PRR3, PRR4, PRRG2, PRUNE1, PSENEN, PSG11, PSG2, PSKH1, PSKH2, PSMA8, PSTPIP1, PTCD3, PTCH1, PTGFR, PTGIR, PTGS2, PTH2, PTPDC1, PTPN20, PWWP2B, PWWP3B, PXK, PYCR1, QRSL1, R3HDML, RAB11FIP4, RAB19, RAB20, RAB2A, RAB30, RAB33A, RAB40A, RAB41, RAB42, RABEP2, RABGEF1, RAD17, RAET1G, RAG1, RAMP1, RARRES2, RASD2, RASGEF1A, RASIP1, RASL11A, RASL11B, RAX, RBBP8, RBM20, RBM46, RBM8A, RCAN2, RCC1L, RDH5, REEP3, RELL2, REN, REPS1, REST, RETN, RETNLB, RFXANK, RGP1, RGPD2, RGS1, RGS22, RHO, RHOJ, RIC1, RILPL2, RIMBP3B, RIMBP3C, RLN3, RMND5A, RMND5B, RNASE10, RNASE8, RNASE9, RNASEL, RND1, RNF128, RNF144A, RNF148, RNF150, RNF168, RNF19B, RNF217, RNF34, RNF6, ROBO1, ROM1, RP2, RPGR, RPH3A, RPIA, RPL18, RPL19, RPL23A, RPL26, RPL3, RPL31, RPL35A, RPL36AL, RPL39, RPL3L, RPL5, RPL6, RPLP1, RPP14, RPRD2, RPS11, RPS14, RPS15, RPS17, RPS18, RPS3, RRP1, RSAD2, RTF1, RTN4R, RTP2, RUFY1, S100A7, S100A8, S1PR1, S1PR4, S1PR5, SACM1L, SAMD9L, SATL1, SBSPON, SCAMP2, SCG2, SCGB1C1, SCGB2A1, SCML1, SCRG1, SCT, SCX, SCYL3, SEC31B, SEL1L, SEMA5A, SENP2, SENP8, SERF1A, SERPINA10, SERPINA3, SERPINB13, SERPINF1, SERTAD3, SESN3, SETBP1, SETD2, SETD4, SETX, SFTPD, SGIP1, SGMS1, SGPP1, SH2D2A, SHANK2, SHARPIN, SHBG, SIKE1, SIPA1L3, SIRT2, SIRT7, SKIL, SKOR1, SLC17A2, SLC1A6, SLC22A15, SLC24A2, SLC25A14, SLC25A26, SLC25A29, SLC25A30, SLC25A32, SLC25A43, SLC27A4, SLC27A6, SLC30A6, SLC35D3, SLC37A3, SLC38A11, SLC38A3, SLC38A5, SLC38A8, SLC45A4, SLC4A1AP, SLC51B, SLC5A7, SLC6A8, SLC7A13, SLC8A1, SLC9A4, SLC9A5, SLC9B2, SLCO1C1, SMARCA5, SMCR8, SMN2, SNAPC3, SNRNP48, SNTG2, SNX14, SNX18, SNX25, SNX31, SOAT1, SOCS7, SOX8, SP5, SPACA5B, SPANXB1, SPANXN1, SPATA1, SPATA18, SPATS1, SPINK14, SPOCD1, SPRR2B, SREK1, SREK1IP1, SSBP3, SSC4D, SSPN, SSTR4, ST3GAL6, STAB2, STAG3, STAP1, STAU1, STIM1, STK17A, STK32B, STOX2, STRA8, STRADB, STRC, SUFU, SULT6B1, SUOX, SUPT20H, SUPT4H1, SUPT7L, SV2B, SYBU, SYDE2, SYN1, SYNC, SYNDIG1, SYNGR4, SYNPO, SYT13, SYT16, SYT3, SYT4, TAF4B, TAF5L, TAFA3, TANGO6, TAOK1, TAS2R10, TAS2R16, TAS2R19, TBC1D10A, TBC1D24, TBC1D3E, TBKBP1, TBPL2, TBX4, TCAP, TCEAL5, TCERG1L, TCIRG1, TCP10L, TDRD3, TEAD1, TEAD4, TEC, TERF1, TERF2, TES, TET3, TEX12, TEX13B, TFE3, TFR2, TGM1, THAP3, THAP4, THAP6, THAP9, THSD1, TIAM1, TINAG, TINCR, TKFC, TLNRD1, TLR5, TM9SF1, TMC2, TMC7, TMCC1, TMCO6, TMED6, TMEM131L, TMEM132B, TMEM161A, TMEM18, TMEM236, TMEM31, TMEM37, TMEM45B, TMEM69, TMEM87B, TMEM89, TMTC1, TMTC2, TNFRSF8, TNFSF10, TNFSF12-TNFSF13, TNIP2, TNNI2, TNNI3K, TNP2, TNPO3, TOMM7, TOPORS, TOR1AIP2, TOR2A, TP53, TP53BP2, TPD52, TPD52L2, TPSB2, TPT1, TRAF1, TRAFD1, TRAPPC5, TREM2, TRIL, TRIM16, TRIM27, TRIM29, TRIM36, TRIM43, TRIM52, TRIM67, TRIM74, TRIM9, TRIML1, TRMU, TSC1, TSC22D4, TSEN34, TSLIG3C, TSPY2, TSPYL2, TSPYL5, TSR1, TTC13, TTC34, TTF1, TTR, TULP1, TULP2, TWF1, TXLNB, TXNL4A, U2AF1L4, UBE2NL, UBL4B, UBQLN3, UBTF, UBXN8, UGGT2, UGT1A1, ULBP3, ULK3, UNC45A, UNC5B, UNC5D, UNG, UNKL, UPB1, UPK1A, USF2, USP17L2, USP17L5, USP19, USP28, USP35, UXT, VAPB, VAX1, VAX2, VCX3B, VEGFA, VPS13B, VPS26A, VPS50, VSIG8, VSTM2A, WASHC2C, WBP2NL, WDR20, WDR44, WDR5, WDR86, WDR88, WFDC13, WIZ, WNT10B, WNT4, WRNIP1, XAGE2, XAGE5, XPA, YAF2, YBX3, YJU2, YKT6, YLPM1, YTHDC1, ZBTB26, ZBTB32, ZBTB35, ZBTB37, ZBTB41, ZC3H11A, ZC4H2, ZDHHC1, ZDHHC18, ZDHHC4, ZDHHC9, ZFP30, ZFTRAF1, ZFX, ZFYVE1, ZGPAT, ZHX1, ZIC3, ZIC5, ZIK1, ZNF10, ZNF134, ZNF135, ZNF138, ZNF157, ZNF16, ZNF189, ZNF2, ZNF205, ZNF222, ZNF23, ZNF251, ZNF266, ZNF276, ZNF286A, ZNF333, ZNF335, ZNF398, ZNF416, ZNF417, ZNF426, ZNF433, ZNF436, ZNF449, ZNF454, ZNF461, ZNF469, ZNF503, ZNF521, ZNF546, ZNF57, ZNF574, ZNF585A, ZNF589, ZNF597, ZNF605, ZNF616, ZNF660, ZNF670, ZNF71, ZNF749, ZNF75D, ZNF763, ZNF768, ZNF772, ZNF778, ZNF80, ZNF808, ZNF813, ZNF821, ZNF830, ZNF84, ZNF845, ZNF90, ZNF92, ZNRF3, ZRSR2, ZSCAN21, ZSCAN26, ZSCAN29, ZXDB
